Source: Rummagene, which extracts columns of genes from supplementary tables. Genes are given as human symbols even where the study used another organism, and not in the table's order.

Genes (8): CCL2 CD163 CD68 CD86 IL10 IRF5 MS4A4A VSIG4
Column: Table_3.docx-0-Gene_markers
Caption: for the correlation between DTL and interested genes calculated by GEPIA are summarized in **Supplementary Table 3**  Click here for additional data file

Paper: PMC8980229
